Source: Rummagene, which extracts columns of genes from supplementary tables. Genes are given as human symbols even where the study used another organism, and not in the table's order.

Genes (5): WNK2 ETV6 LMNA NR3C1 PCSK2
Column: PCN-79-653.nxml-Table_1-Gene

Genes (92): GRM7 TGM2 RUBCNL NR3C1 CBL SRRM2 PCDHA10 DSPP ST3GAL4 PIK3CG GOLPH3 KIF6 COL5A2 DNAJA3 IGFBP1 LRRC8B CLPSL1 PDPR IFFO1 LRIG1 HPS4 DOCK7 PLOD1 SCN1B SACM1L PLXND1 KCNT2 ZNF385C PKHD1 SLC29A3 SH3D19 SENP1 PLXNA4 HASPIN FLCN FCGR2A PCSK2 OR4K2 TRPS1 IL17A SAMD4B GMPS FKRP MCM10 OR4A15 KANK2 SLC4A3 SYT3 CFHR5 TAMALIN RHOBTB1 WNK2 SESN1 DNAH2 LMNA SULT1A1 ZNG1A PKHD1L1 BACE2 DNMT3A RPAP1 MCM3AP TPTE RETSAT TET2 MYEOV ZNF592 RANBP17 TXNDC11 ETV6 ADAMTS4 WDFY3 PCDHB8 KCNH8 ZNF518A FRY NEK11 CARD19 MRGPRX1 ERAL1 PDE8A AMELX FAT4 NRIP3 COL6A3 CES1 OXNAD1 POM121L2 TTN TINAG HMCN1 CHRNA1
Column: PCN-79-653-s001.xlsx-Table_S4-Unnamed_8

Genes (94): RHOBTB1 ADAMTS4 SACM1L HASPIN CES1 CFHR5 PCDHA10 FCGR2A SRRM2 CBL TINAG FKRP TPTE ETV6 AMELX LMNA ZNF385C DSPP TGM2 PKHD1 TET2 POM121L2 TTN SCN1B DOCK7 PKHD1L1 OR4K2 SYT3 KCNT2 KANK2 SULT1A1 KIF6 SAMD4B SLC29A3 IGFBP1 DNMT3A GMPS FLCN KCNH8 ZNG1A MYEOV ERAL1 PCDHB8 CHRNA1 ST3GAL4 ZNF518A RANBP17 PIK3CG OXNAD1 TAMALIN TRPS1 PLXNA4 NRIP3 RPAP1 FRY SENP1 SH3D19 RETSAT PDPR PLXND1 PCSK2 WNK2 MRGPRX1 LRRC8B COL5A2 H2BC8 OR4A15 HMCN1 PDE8A CARD19 NR3C1 PLOD1 COL6A3 GRM7 SLC4A3 RUBCNL NEK11 WDFY3 IL17A MCM3AP LRIG1 DNAJA3 HPS4 HDGFL2 GOLPH3 IFFO1 MCM10 TXNDC11 BACE2 ZNF592 FAT4 SESN1 DNAH2 CLPSL1
Column: PCN-79-653-s001.xlsx-Table_S4-Unnamed_9

Genes (6): MT-ND5 MT-ND1 MT-CYB MT-ATP6 MT-CO1 MT-ND4L
Column: PCN-79-653-s001.xlsx-Table_S5-Unnamed_6

Genes (75): RPAP1 PKHD1 NRIP3 TGM2 HASPIN SULT1A1 TINAG RHOBTB1 KIF6 KCNH8 CFHR5 WNK2 TET2 SYT3 TPTE ETV6 SLC29A3 GRM7 SCN1B FCGR2A PLXNA4 PCSK2 GMPS ZNF518A FKRP SAMD4B OR4A15 PCDHB8 CLPSL1 ADAMTS4 PDE8A AMELX KCNT2 ZNF592 NR3C1 LRRC8B DSPP SLC4A3 FLCN FAT4 LMNA TXNDC11 DOCK7 HMCN1 WDFY3 FRY LRIG1 CBL GOLPH3 IGFBP1 TAMALIN MCM3AP DNMT3A PLOD1 BACE2 RETSAT MYEOV PCDHA10 IL17A OR4K2 DNAJA3 SH3D19 IFFO1 TRPS1 PDPR HPS4 ZNG1A ST3GAL4 PLXND1 DNAH2 POM121L2 MCM10 KANK2 RUBCNL CARD19
Column: PCN-79-653-s001.xlsx-Table_S7-Unnamed_7

Genes (77): PCSK2 RUBCNL MCM3AP PLXNA4 SULT1A1 CLPSL1 TAMALIN HMCN1 DNAJA3 TINAG DNAH2 ZNF592 NR3C1 GMPS POM121L2 BACE2 SLC29A3 TXNDC11 SYT3 IFFO1 LRIG1 SLC4A3 PLOD1 CBL RHOBTB1 CARD19 PDPR ZNG1A FAT4 KANK2 PCDHB8 LMNA LRRC8B WDFY3 FRY HDGFL2 TET2 TRPS1 ADAMTS4 RPAP1 FKRP SH3D19 FLCN MCM10 NRIP3 FCGR2A GRM7 GOLPH3 KIF6 IL17A DNMT3A RETSAT KCNH8 DOCK7 PKHD1 ZNF518A OR4K2 PLXND1 AMELX KCNT2 CFHR5 PCDHA10 IGFBP1 ST3GAL4 PDE8A HASPIN HPS4 TGM2 MYEOV SAMD4B H2BC8 DSPP TPTE SCN1B ETV6 WNK2 OR4A15
Column: PCN-79-653-s001.xlsx-Table_S7-Unnamed_9

Genes (22): HIC1 TET2 UNC5B PRSS35 HCN4 ZNF687 PTPN11 UBE3C PIK3CG DCHS1 PCDHB8 ANK1 PLOD1 DBH CLPSL1 ZNF518A COL6A3 SRRM4 ERAL1 FAM180A MT-ND4 WNK2
Column: PCN-79-653-s001.xlsx-Table_S8-Unnamed_6

Genes (21): PIK3CG ERAL1 COL6A3 FAM180A DCHS1 HIC1 PRSS35 CLPSL1 ZNF518A DBH ANK1 PTPN11 HCN4 SRRM4 UBE3C WNK2 TET2 PCDHB8 ZNF687 UNC5B PLOD1
Column: PCN-79-653-s001.xlsx-Table_S8-Unnamed_7

Genes (473): RTF1 TLR3 PKHD1 IGFBP1 TPTE ASXL2 AP2A2 PLXNA1 MED17 EPHB3 CBX8 ZNF423 PLEC ULBP2 SLC52A1 RAPGEF5 RUBCNL GPR155 PRMT7 TSC1 PLXNB1 OOSP2 ZBTB44 BLTP2 PSPC1 LAMA2 SPMIP7 DTX3L ABCA7 LAMC3 FCGR2A ZNF710 MMP17 PCSK5 NPTXR CARD19 DNER C19orf44 GNAS NOS3 RPL4 USP42 SULT1A1 ZC3H10 MYO10 TEP1 CFHR5 SLFN13 ZFP64 ATG4B SLC2A7 TMX3 ZXDA DDAH2 SMARCD2 WDR35 CLPSL1 NCOR2 LAMC1 AGO2 TXNDC11 XPC RNF214 RSAD2 HCN4 IRF2BPL CCDC183 KANK2 NELFCD FAM135B ARHGEF33 TEDC1 EIF4ENIF1 SMS STOX2 KIF13B XKR6 GDPD5 HIVEP2 TRIM71 EXTL1 ALPL SRCAP PCLO GPSM2 LLGL2 KIF2A CLK3 DMXL2 ST3GAL4 TACC2 RETSAT TSPEAR EIF5B ZNG1A TG AZIN2 DOCK10 RYR2 ASTN1 DNMT3A CYP2W1 SLC35A2 CD163 HEPACAM COL5A2 SUSD5 RPAP1 TRAF7 TNRC6C PLEKHH1 ZNF598 CARD9 GTF3C4 H3C6 BLNK TINAG RPUSD3 SYNPO MDM4 TNRC18 MDC1 ARHGAP32 GRM7 C1QTNF8 USP24 HASPIN SLC29A3 TTBK1 TMPRSS11D SIPA1 STUB1 RNF112 EIF2AK4 NAV2 TGM2 MC4R RAMP2 CDK12 STAB1 KMT2C SYT3 TLR7 ARID2 BRME1 SSB PLXNC1 SUGP2 RLIM BBS1 ASH1L UHRF1 KCNH8 NDRG4 CACNA1H MMP15 LCT OR4A15 OR13D1 TNFRSF8 STEAP3 MYO1F FLG WDFY3 COL6A2 TTN HS3ST5 XKR5 CCKBR IFFO1 PIK3CG CAPN15 PIK3R5 ZNF787 ZNF337 ANAPC5 CFAP74 SCN1B GAREM1 GOLPH3 BEAN1 VPS13D LSM3 ZNF92 IL17A BCAP31 ETV6 KCNJ3 NAGPA ZC3HAV1 MCM3AP KIAA0586 TAF1L FHIP2A PXMP4 DSPP EME1 PFKL ABCA12 ADAMTS4 DGAT2 MSANTD4 PCDHA10 WDR81 BACE2 DDX42 SETX MUC5AC PCDHB7 LRRC8B ATP2B2 NLRP6 ESF1 ZNF385C WNK2 PRR35 BLK XKR9 LTK TLE3 CHRNA1 MYH7B ZNFX1 RASGRP4 TNPO3 TRPS1 TSHZ1 FLCN LIN52 TCF3 CDH2 LAMA5 PSMB11 IGFL1 PARVA SLC36A1 PLXND1 NLRP1 ZNF518A PDE8A BSND NOD2 ARC NIPBL SRSF4 KLKB1 RAD51D RPL28 SESN1 MYH9 PLXNA4 AMZ1 DNAH9 TMCO6 TBX3 CYP4F11 KIF6 TSPOAP1 GSTM3 PRDM1 MYO1C TAMALIN SH3D19 ECPAS NIBAN2 CACNA2D1 OBSL1 ZBTB6 XPO4 DOCK7 HIC1 HAUS8 USH2A FRY MYB ANKLE2 COL6A3 SPMAP2L NLRP14 PTPN11 HSPA8 DEF6 SYVN1 AP2A1 TNRC6B PRSS35 TMCC2 CXCR4 LMNA MICAL2 CCDC158 HS3ST2 TGS1 SPTBN1 SLC4A3 FKRP KLF12 KCNC4 FAM180A PDCD1 DICER1 ERICH1 LZTR1 TRPV5 NRXN3 CNNM3 LAMB3 TRPM1 ATP4A TBX21 CCDC116 PITRM1 CLASP1 CUL7 ZNF268 UNC13B HS6ST1 CCR7 SYDE2 BDH1 DGKI SEL1L2 SPTBN4 GLI3 TMEM145 CLCN6 KPNA5 SMTNL1 OR4K2 MASTL DNAH2 PLCG1 DNAJC9 EGFL8 B4GALT2 PDPR AHNAK2 ARHGEF19 FLYWCH1 HPS6 OR1S2 NCBP2 MOGAT1 PARM1 SLC16A7 MGST3 ZBTB17 PLOD1 HECTD3 TPR MYH6 CBR4 MRC2 GALT FCGR2C TMEM184C VPS11 RANBP17 CSAD NRIP3 ERAL1 LAMB1 ROR2 ACRBP ELF1 MCM10 PCSK2 VWA8 RHOBTB1 LRIG1 CCDC88A EXOSC7 VAMP4 UNC13A ARHGAP35 LTBP4 PSPN TRMT1L GMPS GAP43 RTL9 HMCN1 CAMKK2 DNAJA3 H2AC21 DPM1 AKTIP STON2 FAT4 IFNA21 XRN2 OSBPL10 KCNT2 SEC61A1 TAF1C PGAP3 DSEL NUMB HPS4 PNPLA7 IL16 POM121L2 GNB1L AHNAK CDH23 PDGFB CFAP299 ZUP1 PKDCC SQLE RAPGEF2 BTN3A3 CSMD1 RP1L1 DCHS1 GON4L SMG1 SLC22A25 NXPH4 EXOC1 COX4I1 DPYSL4 ZNF175 YTHDC2 ZDHHC5 ZNF385B TAF9 ATP8A1 CHTF18 CPZ ENAH LURAP1L DHX37 MAGT1 ZNF592 PRLR PSMA4 CANX SI ODF1 CACNA1S LMO7 SLC49A4 RPS6KB1 NEK11 SCNN1G ADAMTS10 PPFIBP2 OXNAD1 TMX2 MKNK2 DAPK1 PKD2 FSD1L PTPRU CNTNAP1 MKI67 PLEKHG1 PHF3 NBEAL2 STK10 DCAF12L2 RNF213 CBL FYTTD1 PLXNB3 UBE3C CACNB1 SAMD4B ADAMTS5 GPR35 ANKRD34C ABCA10
Column: PCN-79-653-s001.xlsx-Table_S9-Unnamed_9

Genes (473): NRIP3 DNAJC9 TLR3 YTHDC2 BBS1 MKNK2 RANBP17 CLCN6 TNPO3 DMXL2 SSB DTX3L DEF6 PTPN11 SMG1 PCSK2 SLC22A25 LLGL2 SPMAP2L BLNK PIK3R5 SYVN1 SI GSTM3 KCNC4 GTF3C4 GPR155 OSBPL10 B4GALT2 ANKRD34C CFHR5 NOS3 NRXN3 ARHGEF19 KPNA5 RAPGEF2 RNF213 PLEKHG1 TCF3 EME1 RPUSD3 ZBTB6 HECTD3 PSMB11 DOCK7 OOSP2 DNAH9 IL17A PNPLA7 SLC16A7 MYH7B ULBP2 BRME1 LAMC3 PGAP3 CSAD SYDE2 PDE8A MRC2 GAREM1 ODF1 TAF9 HS3ST5 ABCA12 IGFL1 HASPIN NDRG4 HPS4 MAGT1 RPL28 PARVA TG AHNAK2 TNRC18 SQLE PRDM1 C19orf44 OBSL1 PIK3CG FLYWCH1 SULT1A1 LAMB1 RPAP1 HSPA8 OR4A15 BACE2 HMCN1 FSD1L LRIG1 MDM4 PCLO SH3D19 HDGFL2 FLG HIC1 EXTL1 ZC3H10 RAPGEF5 ANAPC5 ZC3HAV1 TLR7 NLRP14 NCOR2 UHRF1 ZNFX1 SLC4A3 CACNA1H COL6A2 LAMC1 NELFCD ZNF423 PRMT7 ADAMTS10 GPR35 SEC61A1 TNRC6B TGM2 IFNA21 SLC36A1 ZNF518A CLASP1 USH2A TPR TTBK1 CYP2W1 BEAN1 VWA8 COX4I1 CBR4 XKR9 MCM10 TRPM1 ARC RPS6KB1 DNER UNC13A COL5A2 MUC5AC PSMA4 FYTTD1 RHOBTB1 STON2 KCNT2 ZNF337 OR4K2 ZFP64 SLC52A1 BDH1 TRAF7 KANK2 LURAP1L MDC1 AHNAK KCNH8 ASH1L DICER1 NCBP2 MCM3AP ARHGAP32 ZUP1 ZBTB44 ATG4B SUSD5 EPHB3 KCNJ3 NEK11 CBL TMX3 WNK2 LMNA CCDC158 NLRP6 FKRP DGKI SRCAP TRIM71 SETX PKD2 MMP17 PKDCC HS3ST2 LAMA5 DCAF12L2 XKR6 CNTNAP1 MOGAT1 MGST3 SPMIP7 AKTIP PLEC GOLPH3 PDCD1 PLXND1 RP1L1 TNRC6C GALT PLXNB3 GPSM2 CNNM3 BCAP31 CLPSL1 CDK12 XKR5 PCDHA10 OXNAD1 PKHD1 NAGPA DDAH2 RETSAT CD163 POM121L2 SLC49A4 KIF6 ZXDA ZNF385B USP42 MMP15 HPS6 VPS13D PPFIBP2 FHIP2A ANKLE2 TMEM184C KIF13B ZNF92 WDR81 ATP2B2 STAB1 IFFO1 RSAD2 NUMB TLE3 ASTN1 LMO7 ADAMTS5 LCT SRSF4 CACNA1S DNAJA3 PITRM1 TSC1 AGO2 ADAMTS4 CPZ GON4L MED17 DNAH2 UBE3C DPM1 HS6ST1 ARHGAP35 NLRP1 SLFN13 DSEL VPS11 RAD51D CCR7 NOD2 IRF2BPL MICAL2 ZNF592 MYH9 PDPR WDFY3 RASGRP4 LRRC8B DOCK10 TEDC1 CACNA2D1 RPL4 OR1S2 TINAG PCSK5 H3C6 ZNF268 FLCN MASTL BLTP2 SLC29A3 RNF112 DDX42 AP2A2 PFKL DGAT2 SIPA1 PRR35 SESN1 FAM180A AZIN2 CFAP74 TMEM145 MYO1C CFAP299 DSPP RYR2 OR13D1 CDH23 MYO10 PSPN CYP4F11 SYT3 KLF12 DHX37 EIF4ENIF1 ACRBP SAMD4B TSHZ1 SMS NXPH4 EXOC1 FRY CUL7 PHF3 VAMP4 WDR35 CARD9 ASXL2 ZDHHC5 KLKB1 GNAS CCDC88A ZNG1A PRSS35 KIAA0586 AMZ1 C1QTNF8 MYO1F RTF1 MC4R PLXNA1 CBX8 ERICH1 SMARCD2 CSMD1 IGFBP1 NIPBL AP2A1 CCKBR TRPS1 BTN3A3 RUBCNL MYH6 ABCA7 EXOSC7 TSPOAP1 PXMP4 ESF1 SMTNL1 TEP1 LZTR1 CACNB1 TAF1L ALPL PLXNC1 CHTF18 ZNF175 MSANTD4 RAMP2 GMPS STOX2 ATP4A NAV2 CANX STUB1 ZNF385C ETV6 SLC2A7 CHRNA1 TBX21 TTN PLOD1 TAF1C GAP43 LSM3 GDPD5 ARHGEF33 SPTBN4 LTK XPO4 STK10 CAMKK2 EIF5B ROR2 TBX3 COL6A3 PLCG1 PCDHB7 EGFL8 SUGP2 DPYSL4 DAPK1 PDGFB GNB1L SCNN1G MYB ECPAS DNMT3A HCN4 DCHS1 ZNF710 ZNF598 FAM135B TGS1 XPC TPTE RTL9 CDH2 KIF2A CARD19 LTBP4 CAPN15 ELF1 UNC13B HIVEP2 ST3GAL4 PRLR PTPRU TNFRSF8 HEPACAM SLC35A2 ZBTB17 PARM1 LAMB3 GLI3 NBEAL2 XRN2 MKI67 TACC2 STEAP3 IL16 HAUS8 TSPEAR CCDC116 FAT4 PLXNA4 RLIM TXNDC11 TRPV5 BLK LAMA2 TAMALIN CLK3 ABCA10 SYNPO TMPRSS11D TMX2 TRMT1L TMCO6 ENAH TMCC2 CCDC183 SPTBN1 SEL1L2 PLEKHH1 SCN1B NPTXR CXCR4 ZNF787 PSPC1 FCGR2A LIN52 H2AC21 PLXNB1 USP24 ERAL1 RNF214 GRM7 EIF2AK4 ATP8A1 KMT2C BSND NIBAN2 ARID2
Column: PCN-79-653-s001.xlsx-Table_S9-Unnamed_10

Paper: PMC12498126
